Paper: PMC7687766
Source: Rummagene, which extracts columns of genes from supplementary tables. Genes are given as human symbols even where the study used another organism, and not in the table's order.

Column: 13287_2020_Article_2017.nxml--Marker
Caption: 5 LVPM cell populations expressed the CD34 and CD45 hematopoietic lineage marker or the CD3**1**  Percentage of positive reactivity for each cell strain and for each cell marker used on flow cytometry experimentCD29CD73CD90CD105CD44CD31CD45CD347-AAD
Genes (7): PECAM1 CD34 NT5E PTPRC CD44 ITGB1 THY1
